Gene lists read by software from the paper's tables and supplementary files (Rummagene). Names were converted to human gene symbols, whatever the organism studied; row order is not kept.

Genes (91): ADAM8, BCL2A1, BIRC3, BST2, C1QTNF1, C3, CCL20, CFB, COXFA4L3, CSF2, CSF3, CXCL1, CXCL2, CXCL3, CXCL5, CXCL6, CXCL8, CYP27B1, EDN1, EPSTI1, FAM167A, GBP5, HBEGF, HELZ2, HEPHL1, ICAM1, IFI27, IFI44L, IFI6, IFITM1, IL1A, IL1B, IL32, IL36G, IL6, INHBA, IRAK2, IRF7, IRF9, ITGB3, IVL, KRT24, KRT4, KRT6B, LIF, LTB, MAFF, MAP3K8, MMP13, MMP9, MRGPRX3, MX1, MX2, MYEOV, OAS1, OAS2, OAS3, P2RY6, PDGFB, PDZK1IP1, PGLYRP4, PI3, PLAT, PSMB9, RHCG, RND1, S100A12, S100A8, S100A9, SAA1, SAA2, SERPINA3, SLC6A14, SOCS3, SOD2, SPRR2A, SPRR2D, SPRR2E, STAT5A, TCIM, TLR2, TNF, TNFAIP2, TNFAIP3, TNFSF14, TNIP1, TRIML2, TYMP, VNN1, XAF1, ZC3H12A
Column: s1_gse147507_covid-19_bbab197.xls-Up-Gene

Genes (14): ATG9B, CXCL14, CYP4F3, IFITM10, MAP7D2, MYLK, NANOS1, NID1, PPARGC1A, RBM20, STON1, TMT1A, VTCN1, ZNF488
Column: s1_gse147507_covid-19_bbab197.xls-Down-Gene

Genes (16): ADAM8, C3, CCL20, CXCL14, CYP27B1, FAM167A, IFITM1, IRF7, LIF, MAP7D2, MX2, PPARGC1A, SAA2, TMT1A, TYMP, VTCN1
Column: s13_survival_analysis_bbab197.xls-Final_survival_data-ID_NAME

Genes (29): ARID3A, CEBPB, CREB1, E2F1, ELK1, ELK4, FOXC1, FOXL1, GATA2, HNF4A, JUN, NFIC, NFKB1, NFYA, POU2F2, PPARG, RELA, RUNX2, SREBF1, SRF, STAT3, TEAD1, TFAP2A, TFAP2C, TP53, TP63, USF1, USF2, YY1
Column: s12_regulatory_molecules_bbab197.xls-TF-Gene_Network-TF_Label

Genes (473): ABCC9, ABCE1, ACE2, ACSL1, ACSL4, ACSM3, ADAMTS9, ADGRL4, AGL, AGR2, AHCTF1, AHI1, AKAP9, ALAS2, ALDH1L2, ANGPT2, ANGPTL1, ANKRD12, ANKRD20A1, ANKRD22, ANKRD28, ANKRD36, ANKRD36B, ANKRD36C, ANKRD50, ANLN, AOX1, AP3B1, AQP9, ARHGAP11A, ARHGAP21, ARID4A, ARMC8, ASCC3, ASPM, ATAD2, ATP13A3, ATP2B1, ATP6V1C1, ATP6V1D, ATRX, AZI2, BAZ1A, BCAT1, BCLAF1, BIRC3, BLTP1, BLZF1, BMAL2, BOD1L1, BRCC3, BRWD3, BTAF1, BTBD8, BZW1, C5, CA1, CALD1, CALU, CAND1, CCDC102B, CCDC141, CCDC144A, CCDC18, CCDC186, CCDC59, CCDC80, CCDC88A, CCL20, CCP110, CCT5, CD163, CDC5L, CDK1, CENPE, CENPF, CENPU, CEP170, CEP290, CEP295, CEP350, CEP55, CFAP44, CFH, CFHR1, CFI, CFLAR, CHD1, CHD2, CHD9, CHEK1, CHORDC1, CKAP2, CKAP5, CLDN1, CLOCK, CLTC, COL14A1, COPB1, COPB2, COPS2, CP, CRYBG3, CTR9, CWC22, CXCL8, DCLK1, DDX1, DDX10, DDX18, DDX21, DDX3X, DDX52, DDX60L, DHX29, DHX36, DHX9, DIAPH2, DIS3, DLD, DLGAP5, DMTF1, DMXL2, DNAJB14, DNAJC10, DNAJC13, DNAJC21, DNAJC3, DNM1L, DNTTIP2, DOCK10, DOCK11, DPP4, DSG2, DST, ECHDC1, ECPAS, ECT2, EEA1, EHF, EIF1AX, EIF2S1, EIF2S2, EIF3A, EIF5, EIF5B, EPHA4, EPRS1, EPS8, ERCC6, ERCC6L2, ESCO2, ESF1, F13A1, FAM111B, FAM133B, FAM171B, FAM91A1, FANCI, FAP, FAT1, FBN1, FBXO30, FCHO2, FER, FERRY3, FGF7, FKBP5, FMN1, FMO5, FNBP1L, FREM2, FRK, FRMD4B, FRS2, FXR1, GALNT1, GAPT, GCC2, GEN1, GFPT1, GNL2, GNL3, GOLGA4, GOLGA5, GOLGB1, GOLIM4, GTF3C3, HEATR1, HIF1A, HLTF, HNRNPA3, HOOK1, HOOK3, HP, HSP90AA1, HSP90B1, HSPA13, HSPA9, HSPD1, HSPH1, IARS1, IBTK, ICE1, IDE, IDH1, IFI16, IGF1, IL13RA2, IL18RAP, IMPA1, IPO5, IPO7, IQGAP1, IQGAP2, IRAK3, ITGA2, ITGB6, ITPR2, IVNS1ABP, IWS1, JMJD1C, KIF11, KIF18A, KIF20A, KIF20B, KIF21A, KIF23, KIF5B, KLHL4, KNL1, KRR1, KTN1, KYNU, LAMA2, LARP7, LDHB, LRIG3, LRPPRC, LRRCC1, LRRK2, LTV1, LYRM2, LYSMD3, MACC1, MAP1B, MAP7D3, MAPK6, MCM8, MCTP1, MET, MIER3, MIOS, MIS18BP1, MKI67, MMP1, MMP8, MOSPD2, MPDZ, MRC1, MTHFD2, MTREX, MTUS1, MYCBP2, MYO5A, N4BP2, NAA15, NARS1, NBN, NCAPG, NEXN, NIPBL, NOC3L, NOL8, NOP58, NR1D2, NRIP1, NSF, NSRP1, NUCB2, NUCLEOLIN, NUSAP1, ODF2L, OPA1, OSBPL8, PBDC1, PBRM1, PCM1, PDE1A, PDGFD, PGBD3, PGM3, PHF20L1, PHF3, PHIP, PI15, PIK3C2A, PJA2, PKP2, PLA2G2A, PLIN2, PLK4, PLS1, PNN, PNPLA8, POLK, POLR2B, POSTN, PPIP5K2, PPP1R12A, PRPF40A, PSMD1, PSME4, PTPN13, PUM3, PYROXD1, QSER1, R3HCC1L, RAB27B, RAD50, RAI14, RANBP2, RANBP6, RAPGEF6, RB1CC1, RBBP8, RECQL, RFC1, RIOK1, RIOK2, RLIM, RNF19A, RNF6, ROCK1, ROCK2, ROS1, RPAP3, RRM1, RSL1D1, RSPO3, RSRC1, SAMD9, SAMD9L, SAMSN1, SBNO1, SCYL2, SDAD1, SECISBP2L, SELE, SERPINB2, SETX, SF3B1, SHLD2, SKIC3, SLC10A5, SLC1A3, SLC34A2, SLC41A2, SLC4A1AP, SLC5A8, SLC6A14, SLC7A11, SLC7A2, SLK, SLTM, SLU7, SMC2, SMC3, SMC4, SMC5, SMC6, SMG1, SNX2, SOCS4, SPARCL1, SPART, SPDL1, SPP1, SRBD1, SREK1, SRFBP1, SRP72, SRPK1, STAG2, STEAP1, STK38L, SUCLA2, SULF1, SUPT16H, SYNE1, SYNE2, TAOK3, TARS1, TASOR2, TAX1BP1, TDO2, TFEC, THOC2, TIPARP, TLR2, TMF1, TNFAIP6, TOP1, TOP2A, TOP2B, TOPBP1, TPR, TPX2, TRIP11, TRIP12, TSHZ2, TTC21B, TTC3, TTN, TUT7, TWF1, TXLNG, TXNRD1, U2SURP, UBR5, UBXN4, UFL1, UPF2, USO1, USP15, USP16, USP34, USP47, USP8, UTP20, UTRN, VCAN, VEPH1, VPS13C, VPS41, VSIG1, WDR3, WDR43, WDR75, WRN, XRN1, ZC3H11A, ZC3H13, ZC3H15, ZFX, ZGRF1, ZNF100, ZNF117, ZNF146, ZNF148, ZNF175, ZNF260, ZNF267, ZNF277, ZNF28, ZNF286A, ZNF292, ZNF33A, ZNF33B, ZNF429, ZNF518A, ZNF525, ZNF614, ZNF654, ZNF675, ZNF721, ZNF724, ZNF761, ZNF765, ZNF799, ZNF841, ZNF845, ZNF91
Column: s4_gse113439_ht_bbab197.xls-UP-Gene_symbol

Genes (74): ADIRF, AOC3, C1orf198, CA4, CACNG4, CCL5, CFAP276, CLEC3B, CRIP2, DEPP1, DKC1, DLL4, DNASE1L3, ECRG4, FAM167A, FCER1A, FGFR4, FIBIN, FOXF1, FXYD1, GDPD3, GGTLC1, GPR146, GRAMD2A, GSTM5, H2AC20, H3C11, H4C3, HEY1, HIF3A, HIGD1B, HLA-DQB1, HLA-DRB1, HLA-DRB5, HMGCS2, HOXA4, ICAM2, IFI27, IFI6, KLK11, LBH, LGR5, LTBP4, MAL, MFAP4, MS4A15, MYOZ1, NDRG4, NKG7, NXF3, PECAM1, PPP1R14A, PRDX5, PRELP, RAMP2, RARRES2, S100A3, S100A4, SCGB3A1, SCN4B, SLC6A4, SNRPN, SOSTDC1, ST8SIA6, TBX4, TMEM100, TMEM130, TMEM178A, TNNC1, VEGFD, VIPR1, VSIG2, WFS1, XCL1
Column: s4_gse113439_ht_bbab197.xls-Down-Gene_symbol

Genes (6): BIRC3, HELZ2, IRF7, PPARGC1A, SOCS3, TLR2
Column: bbab197.nxml--Hub-Proteins

Genes (658): ABCA12, ABCC3, ABHD17A, ABHD17B, ACAN, ACAP3, ACER2, ACOD1, ACP6, ACR, ACY1, ADAM28, ADAM8, ADAMTS14, ADAMTS16, ADCK5, ADGRF1, ADM2, ADORA3, ADSS1, AEN, AGR2, AK4, AKR1B10, ALDH18A1, ALDH1L1, ALDOA, ALKAL1, ANKFN1, ANKRD22, ANKRD55, ANLN, ANO9, ANXA10, AP1G2, AP3S2, APBB1, APEH, APPL2, AQP6, ARFIP2, ARHGDIB, ARHGEF16, ARHGEF19, ARID5A, ASPHD1, ASPNAT, ASS1, ATAD5, ATAT1, ATF2, ATL2, ATP10B, ATP13A1, ATP1A3, ATP6V0B, ATP7A, B3GAT1, B3GNT3, B4GALT3, B9D1, BAIAP2L1, BANF1, BASP1, BAZ1A, BBLN, BCAS1, BCAS4, BIK, BLK, BMP2K, BMS1, BNIP5, BORCS5, BPIFA1, BPIFB1, BZW2, C1GALT1, C1QTNF4, C1QTNF6, C2CD4A, C3, CA5B, CABYR, CAMK1D, CAMK2B, CAPN13, CAPN8, CASK, CASR, CCHCR1, CCL20, CCL24, CCNO, CD180, CD24, CD46, CD79A, CDC25C, CDCA3, CDCA7, CDCA8, CDH3, CDKN2A, CEACAM1, CEACAM3, CEACAM5, CEACAM6, CEACAM7, CELSR3, CEP85, CERS4, CFAP20DC, CHAC1, CHD6, CHPF, CHRNA1, CHST15, CILP2, CIMIP5, CKMT1A, CLDN4, CLIC5, CLIC6, CNFN, CNNM2, CNOT3, COL10A1, COL17A1, COL24A1, COL5A1, COMP, CP, CPNE4, CPNE5, CPNE7, CPT1B, CR1, CRCP, CREB3L1, CREB3L4, CST2, CSTPP1, CXCL13, CXCL14, CXCR3, CXXC5, CYC1, CYP1B1, CYP27B1, DCAF4L2, DDX11, DENND2B, DEPTOR, DERL3, DIPK1A, DIRAS1, DLX1, DLX5, DNAAF2, DNAAF5, DNAH14, DNAJA3, DNM1, DPEP3, DPY19L1, DPYSL4, DSP, DTX2, DUS1L, E2F5, E2F8, ECE2, EFNB3, EGF, EHF, EIF2AK1, ELAPOR1, ELF3, ELFN2, ELL3, EMB, ENTPD6, EPHA10, EPN3, EPOP, EPS8, ERI3, ERN2, ERO1A, ETNK2, EXOC3L1, F12, F2RL1, FAM169A, FAM89B, FBLIM1, FBXL20, FBXO16, FBXO32, FBXO41, FCGBP, FERMT1, FFAR2, FGF11, FGL1, FHL2, FOXA1, FRK, FRMD5, FUCA1, FUT3, FUT8, GALNT7, GAPDH, GCGR, GDF11, GFPT1, GFUS, GGCT, GJB2, GLI4, GLIS3, GMDS, GOLGA7B, GOLM1, GPR108, GPR160, GPR68, GPR88, GPRIN1, GPS1, GPT2, GRAMD2B, GREM1, GRHL1, GRIN2C, GRIP1, GRTP1, GSDMC, GSTA2, GSTA5, H2BC5, H4C11, H4C12, H4C6, HAMP, HCN3, HCN4, HDGF, HES2, HGD, HMGB3, HMX1, HNRNPH1, HOXB13, HS3ST1, HS6ST2, HSD17B2, HSH2D, HSPB1, HUS1B, ICA1, IDUA, IER3, IFITM1, IFNLR1, IFRD2, IGFBP2, IGSF8, IGSF9, IL15RA, IL17RC, IL4I1, INHBB, IRF3, IRF7, ISYNA1, ITGB4, ITPKA, ITPRID1, ITSN2, IYD, KCNK1, KCNK12, KCNQ3, KCTD5, KDELR2, KDELR3, KIAA1217, KICS2, KIF26B, KIF2C, KLHL7, KLK10, KNG1, KRT81, KRTAP19-8, KRTAP2-4, KRTAP4-11, LAD1, LCE1A, LCE1C, LCE1D, LCE3D, LCN2, LCOR, LEMD1, LGALS3BP, LGALS4, LGR4, LIF, LIMK1, LINGO1, LMF1, LPAR5, LRG1, LRRC15, LRRC31, LRRC61, LRRN1, LTC4S, LTF, LTK, LUZP2, LY6E, LYPLA2, MAD2L2, MAGED4B, MAMDC4, MAML1, MANEAL, MAP1A, MAP1B, MAP2K2, MAP7D2, MAST1, MCRIP2, MDK, MEF2D, MESP1, MESP2, METTL1, METTL25B, METTL26, MFSD6L, MIB2, MICAL3, MICALL2, MINAR1, MIOX, MMP11, MMP12, MNX1, MPC2, MRPL12, MRPS18B, MSI2, MT-CO1, MT-CO2, MT-CYB, MTA3, MUC4, MX2, MYMK, NAALADL2, NADK2, NALF2, NARF, NCAPD3, NDUFS8, NECTIN1, NECTIN4, NEK6, NET1, NFE2L3, NFKBIZ, NFU1, NGEF, NHS, NICOL1, NINJ1, NIPAL1, NLN, NOS1AP, NPEPPS, NRSN2, NRXN3, NSUN5, NUAK2, NUDT16L1, OCIAD2, ODAD3, ODF2, OR1S1, OR5L2, OTX1, OVOL1, P4HTM, PABPC1L, PABPC4, PAFAH1B3, PAIP2B, PAX9, PBX4, PC, PCGF1, PDXDC1, PHLDA2, PHLDB2, PIAS3, PIDD1, PITX1, PITX2, PKIB, PKP2, PLCH2, PLEK2, PLEKHS1, PLIN3, PLIN5, PLPP5, PLXNB2, PLXNB3, PNMA5, PNMA6A, POLE2, POLM, POU3F1, POU3F2, PPAT, PPDPF, PPEF1, PPIC, PPIF, PPM1J, PPP1R14B, PRDX4, PROM1, PRPS2, PRRC1, PRSS22, PSAT1, PSD, PSMC4, PTBP3, PTPN23, PTPRCAP, PTPRZ1, PUDP, PYCR1, QTGAL, RAB11FIP4, RAB26, RAB3IP, RABEP2, RAD51B, RAD54L, RAD9A, RALGPS2, RAMP1, RAPH1, RAVER1, RBBP4, RBM14, RCAN3, RCCD1, RCN3, REEP6, RELA, RET, RGS17, RHBDF2, RHBDL2, RHBG, RHOV, RIPK4, RNASE2, RNF175, RNF183, RNF207, RNLS, RPL28, RPL29, RPL39L, RRAD, RRM2, RSPH9, RUNX1, S100B, SAA1, SAA2, SAA4, SALL4, SAMD4A, SAPCD1, SAPCD2, SAR1B, SBK1, SCUBE3, SDC1, SDS, SEC24A, SEC24D, SELENOM, SERPINA6, SFXN2, SGPP2, SGSM3, SH3GL1, SHF, SIDT1, SIX1, SIX4, SLC10A7, SLC12A7, SLC15A1, SLC16A10, SLC16A7, SLC16A8, SLC1A5, SLC1A7, SLC25A39, SLC27A2, SLC2A1, SLC2A11, SLC2A5, SLC30A3, SLC30A7, SLC33A2, SLC35D1, SLC38A10, SLC38A2, SLC39A11, SLC44A4, SLC4A11, SLC67A1, SLC7A5, SLC8A2, SMOX, SMPDL3B, SNCB, SNED1, SNX8, SORBS1, SOX2, SOX8, SPATA13, SPATA20, SPINK1, SPINK2, SPP1, SPSB1, SPTBN2, SPTBN4, SRPK1, SRRM1, ST14, ST6GALNAC1, STEAP3, STIL, STK32A, STK39, STPG3, STRA6, STRBP, STS, STYK1, SUN1, SUSD4, SYNGR1, SYT12, SYTL1, TAB3, TANC2, TAPBP, TBC1D3G, TBC1D7, TECR, TENT5C, TFF1, TFF3, THBS4, TINAGL1, TIPARP, TJP3, TLR6, TM7SF2, TMCO4, TMED3, TMEM106B, TMEM132A, TMEM184A, TMEM238, TMEM61, TMEM63A, TMEM63C, TMEM87B, TMEM91, TMPRSS2, TMPRSS4, TNFRSF14, TNFRSF21, TNFRSF6B, TOMM20L, TOP6BL, TOX3, TP53INP1, TPBG, TPD52L1, TPI1, TPSG1, TRAFD1, TRIM29, TRIM68, TROAP, TRPT1, TSPAN1, TSPAN8, TTC3, TTC39A, TUSC1, TYMP, UBE2G2, UBE2W, UGT8, UNC5CL, UNC93B1, USP21, UTS2R, VCF2, VCY, VHLL, VMP1, VPREB3, VSTM2L, VTCN1, WASHC2C, WDR38, WDR86, WEE1, WFDC2, WHRN, WIPF3, WNK1, WNK2, XBP1, YIF1A, ZBTB25, ZBTB48, ZDHHC18, ZDHHC9, ZFTRAF1, ZNF217, ZNF280B, ZNF512B, ZNF513, ZNF687
Column: s3_gse136043_lc_bbab197.xls-UP-Gene_symbol

Genes (714): AAMDC, ABCA6, ABCA8, ABCB1, ABCG2, ABLIM1, ABLIM3, ACACB, ACADL, ACR, ACSS3, ADAMTS8, ADAMTSL3, ADAMTSL4, ADARB1, ADARB2, ADGRB3, ADGRL2, ADH1A, ADH1B, ADIRF, ADPRH, ADRA1D, ADRB2, AFAP1L1, AFF2, AFF3, AFG2A, AGER, AGTPBP1, AGTR1, AHNAK, AHRR, AJUBA, AKNA, AKR1C1, ALKAL2, ALPK3, AMOTL2, ANKDD1A, ANKRD1, ANKRD11, ANKRD12, ANKRD18B, ANKRD2, ANKRD29, ANO1, ANO2, ANOS1, ANXA3, AOC3, AOX1, APBB2, APCDD1, APLN, APOBEC2, APOL3, AQP4, ARAP3, ARHGAP6, ARHGEF10, ARHGEF26, ASB9, ASPA, ASPRV1, ASTN1, ATXN1L, AVPI1, B3GALNT1, B3GALT2, BCL6B, BDH2, BDNF, BEX1, BMAL1, BNIP2, BTK, BTNL8, BTNL9, C10orf67, C14orf119, C14orf132, C17orf67, C1QTNF7, C1orf21, C20orf202, C8B, C9orf153, C9orf85, CA4, CAB39L, CACNA2D3, CADM1, CADM3, CALB2, CAMK2N1, CARD16, CARD8, CASKIN2, CASP12, CASS4, CAV1, CAV2, CAV3, CAVIN1, CBFA2T3, CCDC152, CCDC38, CCDC68, CCDC85A, CCK, CCN5, CCR5, CCR9, CD34, CD36, CD52, CD5L, CDADC1, CDC42EP2, CDC50A, CDH13, CDIP1, CDK6, CDKN1C, CDO1, CES1, CFD, CFL2, CFP, CGN, CHRDL1, CHRM1, CHRM2, CLCN4, CLDN11, CLDN18, CLEC1A, CLEC1B, CLEC3B, CLIC5, CNTFR, CNTLN, CNTN6, CNTNAP3, COL13A1, COL6A6, CPB2, CREBBP, CRIP1, CST6, CT45A5, CTNNAL1, CTNND2, CTNS, CUL3, CXorf65, CYP21A2, CYP3A7, CYS1, DACH1, DAPK2, DCDC2, DDAH2, DDX10, DEFA3, DEFA4, DENND3, DHFR2, DIPK2B, DIRAS3, DISP1, DMRT2, DNASE1L3, DOCK4, DPF3, DPP6, DPT, DPY19L4, DSEL, DTL, DUOX1, EDN3, EFCC1, EFEMP1, EGFL7, EIF5, ELMOD1, EMCN, EMP2, ENTREP1, ENTREP2, EPAS1, EPB41L5, ERG, ERP44, ETV1, EXOC3L4, EYA4, FABP12, FABP5, FAM110D, FAM162B, FAM167A, FAM20B, FAXDC2, FBN3, FBP2, FBXO11, FCRL6, FERMT2, FFAR3, FGD4, FGD5, FGF10, FGF12, FGF2, FGL2, FIBIN, FLYWCH1, FMO2, FOXF1, FOXF2, FRAS1, FRMD3, FST, FUT1, FXYD4, FYB2, FZD1, FZD10, FZD8, GABARAPL1, GATA5, GBP7, GDF10, GFRA2, GHR, GIMAP4, GJC2, GJD3, GKN2, GLIPR2, GNAZ, GNG11, GNRH1, GPA33, GPATCH11, GPBAR1, GPC3, GPC5, GPER1, GPIHBP1, GPM6A, GPM6B, GPR158, GPR4, GPSM1, GRIA1, GRK5, GSG1, GZMH, H3-3B, HAS1, HDC, HECW2, HES7, HEY1, HHIP, HIC2, HIGD1B, HIVEP3, HLF, HMGCLL1, HMSD, HOXA3, HOXA4, HOXA5, HSPA12B, HTR1A, ICAM4, ID1, IFNG, IGSF10, IHH, IL15, IL16, IL20RA, IL27, INMT, IPO9, IQCJ-SCHIP1, ITGA4, ITGA8, ITIH5, ITLN1, ITLN2, JAKMIP2, JAM2, JAML, JCAD, KANK3, KANK4, KBTBD11, KCNA4, KCNH6, KCTD16, KCTD9, KHDRBS2, KIAA0040, KIAA0408, KIF1C, KIF26A, KITLG, KLB, KLHL41, KRT28, L1TD1, LAIR2, LAMA3, LAMC3, LAMP3, LAYN, LBH, LDB2, LEPR, LILRB2, LILRB3, LILRB5, LIMCH1, LIMD1, LIN7A, LMO2, LMTK1, LPAR1, LPL, LRATD1, LRP4, LRRC19, LRRC75A, LRRK2, LRRN3, LRRN4CL, LRRTM4, LSM3, LURAP1L, LVRN, LYG2, LYPD5, LYPLAL1, MAGEE1, MAL, MAMDC2, MAOB, MAP2, MAPK4, MARCO, MARK4, MCOLN3, MCPH1, MEIS1, MFAP3L, MFAP4, MGARP, MGAT3, MIGA1, MITF, MLPH, MME, MOB3B, MOGAT1, MPDZ, MS4A15, MS4A7, MSMO1, MSR1, MTCL3, MTMR9, MVB12B, MYH10, MYH2, MYO10, MYO1B, MYO5B, MYOC, MYOM2, MYRF, MYZAP, NCAM2, NCKAP5, NCOA1, NDNF, NDRG2, NDRG4, NDST1, NEBL, NECAB1, NFAM1, NFYB, NHSL1, NKX3-1, NLRC4, NMT2, NOS2, NOTCH4, NOVA2, NPNT, NPR3, NR2E3, NR2F1, NR5A2, NRARP, NRG1, NRIP2, NTNG1, NXPH3, OASL, ODAM, OLFML2A, OR4F29, ORMDL1, OTC, OTULINL, OXGR1, P2RY1, P2RY14, PCDH11Y, PCDH12, PCDH9, PCDHA3, PCDHGA8, PCM1, PCOLCE2, PCYOX1, PDE1C, PDE2A, PDE4D, PDE5A, PDE6A, PDE7A, PDE7B, PDPN, PDS5B, PDZD2, PEAK1, PEAR1, PF4, PGAP1, PGAP4, PGM5, PHACTR1, PHACTR2, PID1, PIP5K1B, PITPNM2, PKHD1L1, PKIA, PKNOX2, PLAC9, PLBD1, PLCB1, PLCE1, PLEKHA1, PLEKHH2, PLEKHM3, PLPP3, PODXL, POLR3H, POPDC3, PPARGC1A, PPFIBP1, PPP1R17, PRAM1, PRCD, PRDM5, PRG4, PRICKLE1, PRKAR2B, PRKCE, PRKG2, PROS1, PRSS38, PRSS50, PSAPL1, PSKH1, PTCRA, PTGIR, PTN, PTPN14, PTPN21, PTPRD, PTPRQ, PVR, QRFPR, RAB37, RADIL, RAG1, RANBP2, RANBP3L, RASIP1, RAVER2, RBMY1B, RBP1, RBP2, RC3H2, RDH11, RDX, RECK, RETN, RETREG1, RGCC, RGL1, RGP1, RGS9, RGS9BP, RHEX, RHOJ, RNASE13, RNF122, RNF182, ROBO4, ROCK2, ROR1, RPL37, RPRM, RS1, RSPO1, RSPO2, RTKN2, RUNDC3B, RYR2, S100A1, S100A3, S100A4, SAG, SCD5, SCEL, SCHIP1, SCN3B, SCN4B, SCN7A, SCNN1D, SCNN1G, SCUBE1, SDC2, SEMA3B, SEMA3D, SEMA3E, SEMA5A, SENP6, SEPTIN10, SEPTIN11, SEPTIN8, SERPING1, SERTM1, SESTD1, SETBP1, SGCD, SGCE, SGCG, SH2D1B, SH2D3C, SH3D19, SH3GL2, SH3GL3, SHANK3, SHISA3, SIRPB1, SKIDA1, SLC16A12, SLC16A4, SLC19A3, SLC1A1, SLC26A2, SLC2A12, SLC2A6, SLC30A4, SLC35B4, SLC39A8, SLC46A2, SLC48A1, SLC8A3, SLCO4C1, SLIT2, SMAD6, SMTNL2, SNX22, SOBP, SOSTDC1, SOWAHC, SOX7, SPACA4, SPN, SPOCK2, SPPL3, SPRING1, SPRYD7, SPTBN1, SPX, SRGAP2C, SRRM4, SSMEM1, SSTR1, ST6GALNAC3, ST6GALNAC5, ST8SIA1, STAC, STARD13, STARD8, STARD9, STC2, STN1, STXBP6, SVEP1, SYDE2, SYNE1, SYNE2, SYNE3, SYNM, SYNPO2L, SYT15, TAL1, TAMALIN, TBC1D10C, TBX2, TBX3, TBX4, TBX5, TCAP, TCEA2, TCF21, TEK, TEX14, TGFB2, TGM1, TGM2, THPO, THRB, THSD1, THSD4, TIMP3, TMC7, TMEM100, TMEM132C, TMEM139, TMEM233, TMEM237, TMEM74B, TMOD4, TMT1A, TNIK, TNNC1, TNNI2, TNXB, TOX2, TPR, TRAPPC8, TRARG1, TRIM7, TRIOBP, TRMT9B, TRPM6, TRPV2, TSHZ3, TSPAN12, TTC19, TTC28, TTC7A, TTI2, TTL, TTLL7, TTN, TUBB1, TUBB6, UACA, UGT2B4, UNC13D, UQCRB, USHBP1, USP47, UVRAG, VEGFA, VEGFD, VEPH1, VGLL3, VSIG10, VSNL1, VWF, VXN, WASF3, WDR5B, WIF1, WNT11, WNT2, WNT3A, XCL1, XKR6, YIF1B, ZBED2, ZBTB38, ZC3H12B, ZC3H7B, ZEB1, ZFHX3, ZHX3, ZNF30, ZNF331, ZNF365, ZNF534, ZNF626, ZNF649, ZNF658, ZNF677, ZNF740
Column: s3_gse136043_lc_bbab197.xls-Down-Gene_symbol

Genes (722): A4GALT, ABCA6, ABHD2, ABL1, ACAA2, ACAP3, ACBD3, ACOT4, ACSL1, ACSM3, ACVR1, ACVRL1, ADAM9, ADAMTS16, ADAMTS6, ADAMTSL2, ADARB2, ADGRL3, ADSS2, AGL, AIRIM, AJUBA, AKR7A3, ALDH1A3, ALDH3A2, ALKBH3, ALOX15B, ALS2, AMACR, AMER3, ANK2, ANKRD10, ANKRD34C, ANKRD35, AP1S1, AP3D1, AP4B1, APC2, APOL6, AQP8, ARHGEF15, ARL13B, ARMC8, ARNT, ART4, ASAP2, ASPH, ATE1, ATF7IP2, ATG7, ATP1B2, ATP2B2, ATP6V0A2, ATRN, ATXN7L1, AUH, BAGE, BAGE3, BAGE4, BAGE5, BCL2L11, BDP1, BECN1, BLM, BLTP3B, BNC2, BPNT2, BTBD10, BTBD7, BTNL9, C11orf52, C1GALT1, C22orf23, C3orf38, C5orf24, C8G, C9orf72, CACNA1E, CALML3, CAMK1, CAPS2, CARD18, CARS2, CASD1, CASZ1, CC2D2A, CCDC171, CCDC175, CCDC181, CCDC40, CCDC70, CCDC88B, CCIN, CCKBR, CCL23, CCSAP, CD109, CD180, CD34, CEACAM21, CEBPA, CEPT1, CETP, CFAP119, CFAP126, CFAP141, CFAP210, CFAP58, CFL2, CGN, CGRRF1, CHIA, CHST15, CISD1, CLCA2, CLEC4A, CLEC4G, CLK4, CMKLR2, CMTM4, CMYA5, CNDP2, CNNM3, COBLL1, COG4, COL18A1, COL7A1, COL9A3, COPRS, COX10, COX17, COX6B2, CPB2, CPT1A, CREBZF, CRMP1, CRY1, CSDE1, CSF1, CTDNEP1, CTPS1, CTSG, CUL1, CX3CR1, CXorf51B, CYP11B1, CYP11B2, CYP2U1, DCAF6, DCBLD2, DCLK1, DCLRE1C, DCN, DDAH1, DDX25, DEDD2, DEFB123, DEGS1, DEK, DENND5B, DGCR6, DHX35, DIAPH2, DIDO1, DKK1, DLG1, DLGAP5, DMKN, DNAH12, DNAH14, DNHD1, DOCK1, DPH5, DPP9, DPY19L3, DPY19L4, DRC4, DRC9, DUSP1, DUSP3, DYNLT5, EDA, EFCAB11, EIF3A, EIF5B, ELAC1, ELFN2, ELK4, ELMO2, ELSPBP1, EML4, EPB41L2, EPG5, EPHX4, ERBIN, ESD, EXOC5, FA2H, FABP2, FAM133B, FAM187B, FAM227A, FAM53B, FAM81A, FBXL4, FBXW10B, FER, FGF5, FGFR3, FHIP2A, FKBP3, FLYWCH2, FOLH1, FOXL1, FOXQ1, FRAS1, FSIP1, FXR1, FYB1, G6PC2, GABPB1, GABRB1, GALNT10, GALNT7, GALNT9, GBA1, GBP4, GCLM, GHITM, GIT2, GLRB, GNA13, GNG12, GNL2, GNL3, GNS, GPALPP1, GPC6, GPR12, GRIN2A, GRIN2B, GRN, GSTM4, GTF2F2, GTPBP1, GYS2, H2BC9, HADHB, HAS3, HCAR2, HCAR3, HDAC2, HELZ, HERC4, HERPUD2, HHIPL2, HIBADH, HIC1, HJURP, HLA-DQA2, HLF, HMBOX1, HMG20A, HMGB1, HNF1A, HNRNPA2B1, HOXB8, HOXC12, HOXD13, HPRT1, HS2ST1, HSDL2, HSPB7, HYAL1, HYDIN, ICOSLG, IDNK, IFT57, IL13RA1, IL33R, INMT, INPP4B, INSYN2A, INTS10, INTS4, INTS7, IPMK, IQCK, IQGAP1, ITGAD, ITIH4, JAG2, JAK1, KANK2, KATNAL1, KCNA1, KCNE4, KCNG3, KCNH8, KCNMB2, KCTD7, KDM4C, KHDRBS1, KIF1B, KIF22, KIF26B, KIF4A, KIF5A, KIR2DL4, KLHL21, KLHL6, KLK7, KLRG2, KNSTRN, KPNA3, KRABD5, KRI1, KRT14, KRT25, KRT6A, KRT6B, KRT6C, L3MBTL1, LARP6, LCE5A, LCP1, LDB2, LIMA1, LINGO4, LMBR1, LNPK, LONRF2, LOXL4, LPA, LPAR6, LRR1, LRRC28, LRRC31, LRRC4, LRRK2, LYZL1, LYZL2, MAN2A2, MAOB, MAP1B, MAP4K4, MAS1L, MAST2, MBL2, MCFD2, MDM4, MED18, MEOX1, MFAP3L, MGA, MICAL3, MICU2, MIGA1, MINDY4, MKRN3, MMP13, MMRN1, MOG, MRPL12, MRPL42, MS4A12, MS4A3, MS4A6A, MSANTD4, MSI2, MST1R, MTMR2, MTOR, MUC6, MYBPH, MYH7B, MYO10, MYO1D, MYO7A, MYO9A, MYOCD, N4BP2L2, NAMPT, NAPEPLD, NAPG, NAT1, NCOA6, NCS1, NDC1, NDUFAF6, NEGR1, NEUROG3, NFAT5, NIPSNAP3B, NMD3, NMNAT3, NOC3L, NOL4L, NOL7, NPAS3, NPTN, NR1I2, NRAS, NRDE2, NSMF, NSRP1, NTSR1, NUCB1, NUDT8, NWD1, NYX, OGT, OR2S2, OR4N4, OR5D13, ORC2, OTUD7A, P2RX7, P2RY12, PADI2, PAIP1, PALM2AKAP2, PALM3, PAM16, PAPLN, PARP11, PARPBP, PASK, PAWR, PCBD2, PCNP, PCSK5, PDE4B, PDE6B, PECAM1, PEG3, PFDN2, PGF, PGK2, PGR, PHLDA1, PHTF1, PI4K2A, PIK3CB, PIK3R4, PIKFYVE, PITPNA, PITPNB, PIWIL2, PLCB4, PLCD1, PLCL1, PLD2, PLK1, PLPPR5, PLS3, PMCH, PML, PNMA2, PNMA6A, PNPLA6, POC1A, POLR3A, POPDC2, PPP1R12B, PPP1R9B, PPP3CB, PPP3R1, PPP4R1, PREB, PRKACB, PROZ, PRUNE2, PSENEN, PSMD2, PTCHD1, PTMA, PTPDC1, PTPRU, PURA, RABL3, RAD1, RAD9A, RAI1, RANBP9, RAP2B, RBBP6, RBM15, RBM34, RBM4B, RCC1L, RDH5, RETREG3, RFNG, RGL3, RGS2, RIPOR2, RNF112, RNF133, RNF216, RNF6, ROS1, RPAP3, RPS17, RRAGD, RRM2, RRP1B, RSPH3, RTEL1, RTL3, RXRA, RYK, SACM1L, SAMD15, SBF1, SCD5, SCLT1, SCML2, SCN2B, SCRT2, SCUBE1, SCYL2, SEC22B, SELENOP, SEMA3C, SEMA5A, SEPSECS, SEPTIN8, SERP1, SERPIND1, SETD3, SGIP1, SGPL1, SH3GL3, SH3RF2, SHARPIN, SHROOM1, SIGLEC15, SIPA1L3, SKIDA1, SLC12A3, SLC15A2, SLC16A14, SLC25A21, SLC25A48, SLC27A6, SLC30A10, SLC35A4, SLC38A6, SLC39A1, SLC39A11, SLC5A8, SLC7A13, SLIT2, SMG8, SMURF1, SNRPN, SOCS2, SOS2, SOSTDC1, SOX14, SP3, SPAAR, SPICE1, SPMIP8, SPPL2C, SPTSSB, SRBD1, SRI, ST7L, ST8SIA3, STAM2, STK17B, STK3, STK32C, STXBP1, STXBP4, SUN1, SYT1, SYT3, SYT7, SYTL2, TAF4B, TANC1, TAPBPL, TARS3, TASOR2, TBCD, TBL1XR1, TBX18, TCF7L2, TEF, TENM1, TENT2, TEP1, TERT, TET2, TEX12, TGFBR1, THNSL1, THUMPD3, THY1, TICRR, TIFA, TIGAR, TIMELESS, TIMP4, TLCD3A, TLCD4, TLE2, TLR5, TMCO4, TMED2, TMEFF1, TMEFF2, TMEM102, TMEM125, TMEM130, TMEM134, TMEM145, TMEM181, TMEM250, TMEM26, TMEM64, TMEM65, TNFRSF6B, TNPO3, TOP1, TPH1, TRAF7, TRIM13, TRIM16, TRIM24, TRIM42, TRIM54, TRMT2B, TRNAU1AP, TRPC6, TRPV3, TSLP, TSR1, TUBGCP3, TUBGCP5, TUSC1, TUT1, TYW1, TYW3, UBASH3A, UBE2D1, UBXN10, UHRF1, UPK1B, UQCC2, URGCP, USP16, USP17L2, UTP20, VEGFD, VEPH1, VPS37A, VSTM1, WDFY2, WDR25, WDR26, WDR72, WFS1, WNK1, WNT2B, XK, XPNPEP3, XPO7, XTBD1, YTHDC1, ZBED4, ZBP1, ZBTB12, ZBTB38, ZBTB41, ZBTB5, ZCCHC7, ZFP28, ZFP41, ZFX, ZIM2, ZMAT4, ZNF12, ZNF138, ZNF175, ZNF189, ZNF226, ZNF227, ZNF277, ZNF281, ZNF302, ZNF334, ZNF343, ZNF354C, ZNF383, ZNF419, ZNF445, ZNF461, ZNF462, ZNF490, ZNF518A, ZNF546, ZNF561, ZNF587, ZNF592, ZNF596, ZNF624, ZNF630, ZNF676, ZNF681, ZNF69, ZNF721, ZNF764, ZNF776, ZNF79, ZNF805, ZPR1, ZSWIM8, ZUP1
Column: s5_gse24519_mi_bbab197.xls-UP-Gene_symbol

Genes (454): ABI2, ABRA, ACACB, ACADS, ACOT8, ACTRT3, ADAM11, ADAMTS1, ADAMTS6, ADD2, ADGRE2, ADGRG1, AGBL2, AHSG, AKIP1, AKIRIN2, AKT3, ALDH5A1, ALLC, ANKRD10, ARG1, ARHGAP22, ARHGAP33, ARHGEF18, ARHGEF2, ARMC9, ARMCX2, ARNT2, ARR3, ASCL5, ATF6, ATF6B, ATG16L2, ATP2B1, ATP6V1B1, ATP9A, ATXN2, BCKDHB, BLTP3A, BLTP3B, BOD1, BOK, BPIFA1, BPY2, BPY2C, BRSK2, BRWD1, BRWD3, BSDC1, C1orf56, CAD, CADM1, CALR3, CAPRIN1, CAV1, CBX4, CCDC17, CCL7, CDC42BPG, CDH10, CDH2, CDH4, CDSN, CELSR2, CHML, CHST10, CIART, CIBAR1, CIP2A, CLTB, CMTM1, CMTM4, CNPY4, CNTN2, COLGALT2, CPED1, CPSF6, CRHBP, CRHR1, CRNN, CRYBA2, CTSO, CTXND1, CYBB, DAAM1, DCAF4L2, DDX3X, DEFB118, DELE1, DERL3, DHX34, DISP2, DISP3, DNA2, DOC2A, DONSON, DRC12, DRG2, DSCAM, DSE, DSP, DTNA, DYNC1LI2, DYRK3, DYRK4, EBF2, EDC4, EDF1, EMC2, ENTPD6, ERCC1, ETAA1, EWSR1, F10, FAM43B, FAT3, FGF20, FKBP14, FMNL2, FOXG1, FRYL, FSCN2, FXN, FZD5, G6PD, GAB2, GAL3ST2, GAL3ST4, GASK1A, GBP1, GCDH, GCNT4, GJB6, GJD2, GLI3, GLMP, GLYATL2, GML, GNAI3, GNG7, GON4L, GPAT4, GPM6A, GPR141, GPR68, GPRASP1, GPRC5C, GRIA4, GSG1, GTF2A2, H3C8, HASPIN, HDGFL3, HEATR5A, HGD, HOXA10, HOXA2, HOXA9, HOXC10, HS3ST1, HS3ST3A1, HSF1, HSPA6, HSPD1, IFITM1, IGFBP5, IGH, IL26, IL37, ILDR2, INCENP, INSL6, IPCEF1, IQGAP1, ISG15, ISLR, ITGB8, ITGBL1, JADE2, KANSL1, KCNJ16, KCNJ4, KCNK16, KHK, KHSRP, KIF16B, KIF27, KLHL13, KLHL22, KLHL5, KREMEN2, KRT2, KRT35, LALBA, LAMA2, LBR, LCMT1, LDAF1, LDB2, LDLRAD1, LDLRAD4, LEPR, LEPROT, LHFPL6, LILRA4, LOXHD1, LPAR2, LRRC3B, LRRC8C, LRRTM1, LSM14A, LSM5, LSM6, LTBR, MACC1, MAGI1, MAK, MAOA, MAP10, MAP3K10, MARCKSL1, MARS2, MBD5, MBTPS2, MCM9, MECR, MEPE, MID2, MINDY1, MPIG6B, MTA2, MYCL, MYO1B, MYOZ3, N4BP3, NAB2, NADK2, NANOS1, NDNF, NDRG4, NEU4, NFKB2, NHP2, NKAIN1, NME9, NPAS2, NPIPB11, NPIPB3, NPIPB5, NPPC, NR2C1, NR3C1, NRCAM, NRGN, NSD1, NSUN5, NUTM1, OAZ1, OLA1, OLIG2, OPRPN, OR14A16, OR2K2, OR3A2, OR4E2, P3H2, PAK2, PAM, PARS2, PATL1, PAX6, PCDH1, PCDHB15, PDCL, PDE1C, PDE4DIP, PER2, PEX12, PGAP1, PHLDA3, PHLDB2, PIK3C3, PIK3R3, PIP4K2A, PKDREJ, PLEKHA8, PLEKHG1, PLPP2, PLXDC2, POM121, POP4, POP7, POU5F1, PPARG, PPP1R1A, PPP1R3D, PRDM9, PRELID3B, PRKACA, PRKCA, PRPF6, PRR29, PRR7, PRSS35, PRTG, PTGER3, PTH, PTPN11, PTRH1, RAB11FIP4, RAB3D, RAB7B, RACK1, RAET1E, RAI1, RAI2, RAMP3, RASSF8, RBM14, RBM43, RBMS1, RCAN3, RDH16, REEP3, RERE, RFESD, RGS4, RHBDL2, RIC3, RINT1, RNASEH2B, RNASEL, RNF213, RNF220, RNF41, RNPC3, RPE, RPL41, RPRD1B, RPS10, RTL6, SALL1, SCAMP3, SECISBP2, SEL1L, SELENOP, SELL, SEPHS2, SF3A1, SFN, SIGLEC1, SIRT6, SIX4, SLC12A4, SLC15A1, SLC25A12, SLC2A2, SLC37A2, SLC6A14, SLC6A7, SLC8A1, SLMAP, SMARCC1, SMCP, SNAPC3, SOAT2, SOD2, SOX11, SOX8, SPAG9, SPEM1, SPIN2A, SPINK7, SPMIP10, SRC, SREBF2, SRF, SRI, SRRM3, SRSF1, SRSF7, SSX3, STAM2, STIM2, STKLD1, STS, STX16, SUN1, SYCE2, SYNGR4, SYT12, TAF1, TAF13, TAMM41, TARS1, TAS2R10, TBC1D16, TBC1D19, TBX19, TEAD2, TECTA, TENT5C, TET1, THBD, THBS3, TMEM128, TMEM132C, TMEM175, TMEM184A, TMOD1, TMPRSS6, TMTC1, TMTC4, TNFSF9, TNIP2, TOMM40, TRADD, TRIB1, TRIM51, TRIM67, TSPAN1, TSPYL1, TSTD2, UBE2H, UFM1, UPF2, UQCC3, USP18, USP44, USP51, VAC14, VNN2, VPS35L, VPS39, VRTN, WDR33, YTHDC2, ZBTB10, ZC3H12B, ZCCHC2, ZFYVE21, ZNF268, ZNF382, ZNF391, ZNF395, ZNF543, ZNF557, ZNF618, ZNF641, ZNF664, ZNF683, ZNF701, ZNF777, ZNF786
Column: s5_gse24519_mi_bbab197.xls-Down-Gene_symbol

Genes (132): A1CF, ABCB9, ACBD7, ACYP2, ADAD2, ADAM18, ADCY5, ADGRF4, AKNAD1, ALDH7A1, ALX4, ANKS1B, AP1S3, ASXL3, B3GALT5, C5orf24, C9, CAMKV, CASQ2, CFAP300, CHRNA6, CRIPTO, CRIPTO3, CXADR, DRD5, DSCAM, ECT2L, ESR1, EVPL, FAM217A, FBLN1, FOXD4L4, FOXD4L5, FOXP4, GALNT17, GFOD1, GPX5, GRIA2, HAVCR1, IL17RD, JPH4, KLK3, KRT32, KRTAP2-1, KRTAP21-3, KRTAP3-3, LCE3C, LHFPL3, LHX2, LHX6, LIPI, LYPD6, MEAK7, MEIS2, MLF1, MPPED2, MT1M, MTHFR, MVB12B, MYL1, NALF1, NAPEPLD, NECTIN4, NLGN1, NME5, NOL4, NR1D2, NYAP2, OR1N2, OR4D11, OR51A2, OR51A4, OR5AK2, OR5D13, OR7G2, OTUD7A, OTULIN, PABPC5, PALD1, PARD6G, PCDHB16, PDE10A, PDZRN4, PEG3, PIK3R3, PLEKHA8, PLXNA4, POPDC3, PROX1, PRXL2C, PSG1, PSTK, RABGGTB, RAX, RBFOX1, RCL1, RHOJ, RIPK1, RNF125, RNF17, ROS1, RPL27A, SERPINF1, SGSM1, SHANK2, SIX4, SLC14A2, SLC9C2, SMN1, SMN2, SNTN, SPINK14, TAS2R13, TCERG1L, TFAP2A, THSD4, TMEM67, TMPRSS2, TP53TG3, TP53TG3B, TP53TG3C, TP53TG3D, TPRX1, UGT2B10, UGT2B28, UGT2B7, VASH2, WDR17, ZBP1, ZMYM3, ZNF256, ZNF507
Column: s2_gse95849_dm_bbab197.xls-Down-Gene_symbol

Genes (28): ADAM8, BCL2A1, CXCL1, CYP4F3, EPSTI1, HELZ2, IL1B, INHBA, IRF7, IRF9, ITGB3, LTB, MMP9, MX1, MX2, OAS1, OAS2, PI3, PSMB9, S100A12, S100A8, S100A9, SOCS3, SOD2, TLR2, TNFSF14, VNN1, XAF1
Column: s6_shareddegs_bbab197.xls-Comparison-COVID-19_and_Diabetes

Genes (17): ADAM8, C3, CCL20, CXCL14, CYP27B1, FAM167A, IFITM1, IRF7, LIF, MAP7D2, MX2, PPARGC1A, SAA1, SAA2, TMT1A, TYMP, VTCN1
Column: s6_shareddegs_bbab197.xls-Comparison-COVID-19_and_Lung_Cancer

Genes (6): IFITM1, KRT6B, MMP13, NANOS1, SLC6A14, SOD2
Column: s6_shareddegs_bbab197.xls-Comparison-COVID-19_and_Acute_MI

Genes (7): BIRC3, CCL20, FAM167A, IFI27, IFI6, SLC6A14, TLR2
Column: s6_shareddegs_bbab197.xls-Comparison-COVID-19_and_Hypertension

Genes (49): ADAM8, BCL2A1, BIRC3, C3, CCL20, CXCL1, CXCL14, CYP27B1, CYP4F3, EPSTI1, FAM167A, HELZ2, IFI27, IFI6, IFITM1, IL1B, INHBA, IRF7, IRF9, ITGB3, KRT6B, LIF, LTB, MAP7D2, MMP13, MMP9, MX1, MX2, NANOS1, OAS1, OAS2, PI3, PPARGC1A, PSMB9, S100A12, S100A8, S100A9, SAA1, SAA2, SLC6A14, SOCS3, SOD2, TLR2, TMT1A, TNFSF14, TYMP, VNN1, VTCN1, XAF1
Column: s6_shareddegs_bbab197.xls-Unique_DEGs-Genes

Paper: PMC8194991
